Source: Rummagene, which extracts columns of genes from supplementary tables. Genes are given as human symbols even where the study used another organism, and not in the table's order.

Genes (11): SCN9A, NGF, SCN1A, NTRK1, MEFV, SPTLC1, ELP1, SEPTIN9, ATP1A2, WNK1, CACNA1A
Column: v1.xml-Table_2-Gene

Genes (22): COMT, TRPA1, OPRM1, OPRD1, ADRB2, FAAH, IL10, MAOB, CYP2D6, IL6, HTR2A, GCH1, IL1RN, NOS3, MC1R, SLC6A4, ADRA2C, IL1B, TRPV1, PTGS2, TNF, ESR1
Column: v1.xml-Table_3-Gene

Paper: PMC2730377
